Source: Rummagene, which extracts columns of genes from supplementary tables. Genes are given as human symbols even where the study used another organism, and not in the table's order.

Genes (49): ACVR1, ALOX12, ALOX15, ALOX5, ASIC3, ATAD5, BRCA1, CACNA1D, CACNA1F, CCNA1, CCR6, CDK5, CDK5R1, CFTR, CLK1, CLK2, CLK4, DYRK1A, DYRK2, GAPDH, GFER, GLP1R, GSK3A, GSK3B, HIF1A, HTR2B, HTR5A, IDO1, MPI, NCOA1, NCOA2, NFKB1, NFKB2, NPC1, NR2E3, PPP1CA, PRKD1, PRNP, RAB9A, RELA, SENP6, SENP7, SENP8, SGK1, SMN1, SMN2, TARDBP, TGFBR1, XDH
Column: 13195_2023_1182_MOESM6_ESM.docx-3-Symbol
Caption: transcriptomic and proteomic analysis between seeded and unseeded cells to identify differentially expressed genes [**1**]  Additional file 6. Figure S1. Heatmap showing the differential expression (as log2-fold change) of significantly differentially expressed genes when comparing hAD tau seeded RCNs to unseeded RCNs (Seed - Control) and Anle138-treated hAD tau seeded RCNs to vehicle control hAD tau seeded RCNs (Anle + Seed - Seed) at DIV (days in vitro) 3. Figure S2. Heatmap showing the differential expression (as log2-fold change) of significantly differentially expressed genes when comparing hAD tau seeded RCNs to unseeded RCNs (Seed - Control) and Anle138-treated hAD tau seeded RCNs to vehicle control hAD tau seeded RCNs (Anle + Seed - Seed) at DIV (days in vitro) 7. Figure S3. Heatmap showing the differential expression (as log2-fold change) of significantly differentially expressed genes when comparing hAD tau seeded RCNs to unseeded RCNs (Seed - Control) and Anle138-treated hAD tau seeded RCNs to vehicle control hAD tau seeded RCNs (Anle + Seed - Seed) at DIV (days in vitro) 14. Figure S4. Most significantly enriched pathways at each time point in Anle138b-treated unseeded RCNs. Significance level of p = 0.05 is indicated as a red dashed line on the x-axis. Figure S5. Most enriched pathways at each time point in Anle138b-treated hAD Tau seeded RCNs. Significance level of p = 0.05 is indicated as a red dashed line on the x-axis. Table S1. DEGs overlapping with Open Targets (July 2020) Alzheimer’s Disease association list (bold) or Tauopathies association list (underlined) in each Anle138b perturbation experiment, as well as the overall overlap with AD + Tauopathies, and the corresponding Odd’s Ratio and p-value calculated with Fisher’s Exact Test. Table S2. Full list of overlapping pathways (FDR-adjusted p-value <= 0.05) between different Anle138b perturbation (hAD seeded or unseeded) RCN experiment at each time point. Table S3. Node list for each signalling subnetwork reconstructed from causal reasoning analysis of Anle138b transcriptomic data on unseeded and hAD tau seeded RCNs, bolded has prior disease association (from Open Targets). Table S4. Target prediction results from PIDGINv4 using the Anle138b chemical structure, predictions with AD (applicability domain) cutoff of 50 and probability cutoff of 0.3. Column definitions: Activity = bioactivity in uM, Probability = random forest probability of activity at stated threshold, ad = applicability domain percentile of the model, Nearest Neighbour ChEMBL ID = closest compound in the model training set, Similarity = Tanimoto similarity of the nearest neighbour, Alz Gene/Tau Gene = OpenTargets gene associations

Genes (5): EIF4EBP1, GDF15, HEYL, SESN2, TRIB3
Column: 13195_2023_1182_MOESM2_ESM.xlsx-anle-control_3-AD-target_gene_info_symbol; 13195_2023_1182_MOESM2_ESM.xlsx-anle-control_3-AD-target_id; 13195_2023_1182_MOESM2_ESM.xlsx-anle-control_3-Tauopathy-target_gene_info_symbol; 13195_2023_1182_MOESM2_ESM.xlsx-anle-control_3-Tauopathy-target_id
Caption: known association with AD, according to the data used (Fig. 4, and Supplementary File **2**)  Additional file 2. Full details of OpenTargets Tauopathies and Alzheimer's Disease association scores of each DEG in each experiment

Genes (29): ADAMTS12, ADRA1D, ANGPTL4, ARC, ASS1, ATF3, CARTPT, CBS, CD4, EGR1, EGR4, ESR1, FOS, GFAP, GLI1, GPR6, GPX3, HMGCS2, INPP5D, MCHR1, ME3, MOBP, NAT2, NGB, NRGN, PNLIP, POSTN, SERPINF1, TPH2
Column: 13195_2023_1182_MOESM2_ESM.xlsx-anle-control_7-AD-target_gene_info_symbol; 13195_2023_1182_MOESM2_ESM.xlsx-anle-control_7-AD-target_id

Genes (240): A2M, ABCA1, ACAT2, ACHE, ACSS1, ACVR1C, ADAMTS1, ADAMTS14, ADAMTS5, ADAMTS9, ADGRD1, ADRA1D, AEBP1, AGT, AHNAK, ALB, ALDH1A1, ANXA11, APLN, APOC1, APOE, AQP4, ARC, ASS1, ATP1A2, BACE2, BDNF, BGN, BHLHE22, BMP6, C1S, C1orf115, C21orf91, CA7, CADM1, CALB2, CARTPT, CAV1, CBLN2, CCDC184, CCKBR, CD34, CD9, CDH12, CDKN2B, CEBPD, CHRDL1, CLDN10, CLU, CNTN2, COLEC12, CP, CPM, CSRP1, CTSC, CTSH, CTSZ, CXCL14, CYP2D6, CYP51A1, DAAM2, DGKB, DHCR24, DOCK5, DUSP5, DYSF, ECRG4, EDA, EDNRA, EFEMP1, EGR4, EMP1, ERBB3, ESR1, EZR, FAM107A, FBXO32, FCGRT, FOLH1, FOS, FOXO4, FXYD1, GAD1, GAS1, GCK, GFAP, GLI1, GPC3, GPNMB, GPR3, GPR37L1, GPR6, GPR85, GRAMD2B, GRIN2C, GRM2, GRPR, GSTM3, H2BC12, HDAC9, HMGCR, HMGCS1, HOPX, HP, HPCA, HPCAL1, HRH1, HSD17B11, HSPB6, HTR4, HYCC1, ICAM1, ID3, IDI1, IGFBP7, IL1RAP, IL34, INPP5D, ITGA1, ITGA7, ITGB3, KCNA1, KCNH1, KCNJ10, KCNJ16, KCNQ3, KLF15, KLF9, LAMB2, LCAT, LDLR, LGALS1, LGALS3, LOXL1, LSS, LYNX1, MDGA1, MICALL2, MLC1, MT1M, MT3, MVD, NDRG2, NEFL, NEFM, NEUROD1, NFATC2, NGFR, NKAIN4, NPR3, NR4A1, NRGN, NRIP1, NSDHL, NT5C1A, OLFM3, ONECUT2, OXTR, PAM, PAQR6, PBXIP1, PCDH8, PCP4, PDE7B, PDGFRB, PDYN, PHEX, PLA2G5, PLA2G7, PLAAT3, PLAT, PLCD1, PLD2, PLTP, PMP22, PNLIP, PON2, PPFIBP1, PPP1R1B, PREX2, PRODH, PROKR2, PTPRO, RAB27A, RAB33A, RAPGEF3, RASGRF1, RFX4, RGS4, RND3, RSPO1, RXFP1, S100B, S1PR3, SAMD4A, SCG2, SCN7A, SELENOP, SERPINF1, SFRP2, SHMT1, SLC14A1, SLC25A18, SLC29A1, SLC39A12, SLC40A1, SLC5A7, SLCO2A1, SORBS3, SPARC, SPTA1, SQLE, SREBF1, SREBF2, SST, SV2C, SYK, SYNJ2, TAGAP, TCFL5, TCN2, TES, TIMP1, TMEM35A, TMEM97, TNNI3, TPH2, TPSG1, TRIL, TRPC6, TTYH2, TUBB6, UGT1A1, VGF, VIM, VIP, ZBTB20, ZCCHC12, ZCWPW1, ZFP36L2
Column: 13195_2023_1182_MOESM2_ESM.xlsx-anle-control_14-AD-target_gene_info_symbol; 13195_2023_1182_MOESM2_ESM.xlsx-anle-control_14-AD-target_id

Genes (24): ADAMTS1, ADRA1D, ANGPTL4, ASS1, CAPN1, CLDN11, DOCK5, EDNRA, EGR1, EGR4, ESR1, GDA, GFAP, GPX3, GRM2, HMGCS2, HTR4, NGB, NR4A1, PLAC8L1, POSTN, SERPINF1, SLC60A1, SYK
Column: 13195_2023_1182_MOESM2_ESM.xlsx-anleseed-seed_7-AD-target_gene_info_symbol; 13195_2023_1182_MOESM2_ESM.xlsx-anleseed-seed_7-AD-target_id

Genes (146): A2M, ABCA1, ACAT2, ACHE, ACVR1C, ADAMTS1, ADAMTS5, ADGRD1, ADRA1D, AEBP1, AGT, ALDH1A1, ANKRD34C, APOD, ARC, BACE2, BCAS1, BDNF, BHLHE22, BMP4, BMP6, C21orf91, CA10, CA7, CALB2, CARTPT, CCKBR, CD34, CD9, CEBPD, CLDN11, COLEC12, CPM, CRYAB, CTSH, CYP2D6, DAAM2, DGKB, DOCK5, DUSP5, DUSP6, DYSF, ECRG4, EFEMP1, EGR4, EMP1, ESR1, FAM107A, FASLG, FOS, GAD1, GCK, GFAP, GLI1, GMNC, GNA14, GPC3, GPR37L1, GPR6, GRIN2C, GRM2, GYPC, HDAC9, HMGCS1, HOPX, HPCA, HSPB6, ICAM1, ID3, IGFBP7, INPP5D, ITGA1, ITGB3, KCNA1, KCNH1, KCNIP4, KCNJ10, KCNJ16, KCNQ3, KLF9, LCAT, LOX, LPAR1, LYNX1, MICALL2, MSTN, MT1M, MVD, NEFL, NEFM, NFATC2, NGFR, NPR3, NR4A1, NRGN, NRIP1, OLFM3, PAQR6, PCDH8, PCP4, PLA2G5, PLAAT3, PLAT, PLD2, PLP1, PMP22, PNLIP, PPL, PREX2, PROKR2, RAB33A, RASGRF1, RGS4, RSPO1, RXFP1, SCG2, SCN5A, SCN7A, SERPINF1, SHMT1, SLC14A1, SLC40A1, SLC5A7, SLC60A1, SLCO4A1, SOX8, SREBF1, SST, SSTR3, ST18, SV2C, SYNJ2, TCFL5, THBD, THBS1, TIMP1, TNNI3, TNS3, TPH2, TRIM47, TUBB6, UGT8, VGF, VIP, ZBTB20, ZCCHC12
Column: 13195_2023_1182_MOESM2_ESM.xlsx-anleseed-seed_14-AD-target_gene_info_symbol; 13195_2023_1182_MOESM2_ESM.xlsx-anleseed-seed_14-AD-target_id

Genes (26): ADAMTS12, ADRA1D, ANGPTL4, ARC, ASS1, ATF3, CBS, CD4, EGR1, ESR1, FLNC, FOS, GFAP, GLI1, GPR6, GPX3, HMGCS2, INPP5D, MCHR1, MOBP, NAT2, NGB, NRGN, PNLIP, SERPINF1, TPH2
Column: 13195_2023_1182_MOESM2_ESM.xlsx-anle-control_7-Tauopathy-target_gene_info_symbol; 13195_2023_1182_MOESM2_ESM.xlsx-anle-control_7-Tauopathy-target_id

Genes (175): A2M, ABCA1, ACHE, ACLY, ACOT11, ADAMTS1, ADAMTS14, ADAMTS5, ADAMTS9, ADGRD1, ADRA1D, AEBP1, AGT, ALB, ALDH1A1, APLN, APOC1, APOE, AQP4, ARC, ASS1, BACE2, BDNF, BGN, BHLHE22, BMP6, C1S, CA7, CADM1, CALB2, CAV1, CCDC80, CCKBR, CD34, CDKN2B, CEBPD, CLU, CNTN2, COLEC12, CP, CPM, CTSC, CTSH, CTSZ, CYP2D6, CYP4F2, CYP51A1, DGKB, DHCR24, DYSF, ECRG4, EDA, EDNRA, EFEMP1, EMP1, ESR1, EZR, FCGRT, FOLH1, FOS, FOXO4, FXYD1, GAD1, GCK, GFAP, GLI1, GPNMB, GPR3, GPR6, GRIN2C, GRM2, GRPR, GSTM3, H2BC12, HDAC9, HMGCR, HMGCS1, HOPX, HP, HPCAL1, HRH1, HSPB6, HTR4, ICAM1, IGFBP7, IL1RAP, IL34, INPP5D, ITGA1, ITGB3, KCNH1, KCNQ3, LCAT, LDLR, LGALS3, LOXL1, LSS, MDGA1, MT1M, MT3, MVD, NDRG2, NEFL, NEFM, NEUROD1, NFATC2, NGFR, NHLH2, NPR3, NR4A1, NR4A3, NRGN, NT5C1A, NTSR1, ONECUT2, OXTR, PDE7B, PDGFRB, PHEX, PLA2G5, PLA2G7, PLAT, PLCD1, PLD2, PLTP, PNLIP, PON2, PPP1R1B, PPP1R3G, PRODH, PROKR2, RAB27A, RAPGEF3, RASGRF1, RFX4, RGS4, RSPO1, RXFP1, S100B, SCG2, SCN7A, SELENOP, SERPINF1, SHMT1, SLC29A1, SLC40A1, SLC5A7, SLCO2A1, SORBS3, SPARC, SPTA1, SREBF1, SREBF2, SST, STARD4, SV2C, SYK, SYNJ2, TAGAP, TCFL5, TCN2, TES, TIMP1, TMEM97, TNNI3, TPH2, TPSG1, TRPC6, TUBB6, UGT1A1, VGF, VIM, VIP, ZBTB20, ZCWPW1
Column: 13195_2023_1182_MOESM2_ESM.xlsx-anle-control_14-Tauopathy-target_gene_info_symbol; 13195_2023_1182_MOESM2_ESM.xlsx-anle-control_14-Tauopathy-target_id

Genes (18): ADAMTS1, ADRA1D, ANGPTL4, ASS1, CAPN1, EDNRA, EGR1, ESR1, GFAP, GPX3, GRM2, HMGCS2, HTR4, NGB, NR4A1, PLAC8L1, SERPINF1, SYK
Column: 13195_2023_1182_MOESM2_ESM.xlsx-anleseed-seed_7-Tauopathy-target_gene_info_symbol; 13195_2023_1182_MOESM2_ESM.xlsx-anleseed-seed_7-Tauopathy-target_id

Genes (106): A2M, ABCA1, ACHE, ACOT11, ADAMTS1, ADAMTS5, ADGRD1, ADRA1D, AEBP1, AGT, ALDH1A1, APOD, ARC, BACE2, BDNF, BHLHE22, BMP4, BMP6, CA7, CALB2, CCKBR, CD34, CEBPD, COLEC12, CPM, CRYAB, CTSH, CYP2D6, DGKB, DYSF, ECRG4, EFEMP1, EMP1, ESR1, FASLG, FOS, GAD1, GCK, GFAP, GLI1, GMNC, GNA14, GPR6, GRIN2C, GRM2, GYPC, HDAC9, HMGCS1, HOPX, HSPB6, ICAM1, IGFBP7, INPP5D, ITGA1, ITGB3, KCNH1, KCNIP4, KCNQ3, LCAT, LOX, MSTN, MT1M, MVD, NEFL, NEFM, NFATC2, NGFR, NHLH2, NPR3, NR4A1, NR4A3, NRGN, PLA2G5, PLAT, PLD2, PLP1, PNLIP, PROKR2, RASGRF1, RGS4, RSPO1, RXFP1, SCG2, SCN5A, SCN7A, SERPINF1, SHMT1, SLC40A1, SLC5A7, SREBF1, SST, SSTR3, SV2C, SYNJ2, TCFL5, THBD, THBS1, TIMP1, TNNI3, TNS3, TPH2, TUBB6, UGT8, VGF, VIP, ZBTB20
Column: 13195_2023_1182_MOESM2_ESM.xlsx-anleseed-seed_14-Tauopathy-target_gene_info_symbol; 13195_2023_1182_MOESM2_ESM.xlsx-anleseed-seed_14-Tauopathy-target_id

Genes (2043): AADAT, AAK1, ABCB1, ABCB11, ABCC1, ABCC2, ABCC4, ABCC8, ABCC9, ABCG2, ABHD6, ABL1, ABL2, ACACA, ACACB, ACE, ACE2, ACHE, ACKR3, ACLY, ACP1, ACP3, ACR, ACVR1, ACVR1B, ACVR2A, ACVR2B, ACVRL1, ADA, ADAM10, ADAM17, ADAM33, ADAM8, ADAM9, ADAMTS4, ADAMTS5, ADCY1, ADCY5, ADCYAP1R1, ADH1A, ADH1B, ADH1C, ADH5, ADK, ADORA1, ADORA2A, ADORA2B, ADORA3, ADRA1A, ADRA1B, ADRA1D, ADRA2A, ADRA2C, ADRB1, ADRB2, ADRB3, ADRM1, AEBP2, AGER, AGL, AGPAT2, AGTR1, AGTR2, AHCY, AHR, AKR1A1, AKR1B1, AKR1B10, AKR1C1, AKR1C2, AKR1C3, AKR1C4, AKT1, AKT2, AKT3, ALB, ALDH1A1, ALDH1A2, ALDH1A3, ALDH2, ALDH3A1, ALK, ALKBH3, ALOX12, ALOX15, ALOX15B, ALOX5, ALOX5AP, ALPG, ALPI, ALPL, AMD1, AMPD2, AMPD3, AMY1A, AMY1B, AMY1C, AMY2A, ANKK1, ANO1, ANPEP, ANXA2, AOC1, AOC3, APAF1, APEX1, APH1A, APH1B, APLN, APLNR, APOB, APOBEC3A, APOBEC3A_B, APOBEC3F, APOBEC3G, APP, ARAF, ARG1, ARG2, ARNT, ARSA, ASAH1, ASF1A, ASH2L, ASIC3, ATAD2, ATAD5, ATF1, ATG4B, ATIC, ATM, ATP12A, ATP1A1, ATP1A2, ATP1A3, ATP1A4, ATP1B1, ATP1B2, ATP1B3, ATP4A, ATP4B, ATR, ATXN2, AURKA, AURKB, AURKC, AVPR1A, AVPR1B, AVPR2, AXL, BACE1, BACE2, BAD, BAK1, BAP1, BAX, BAZ2A, BAZ2B, BBOX1, BCAT1, BCAT2, BCHE, BCL2, BCL2A1, BCL2L1, BCL2L11, BCL2L2, BCR, BDKRB1, BDKRB2, BHMT, BIRC2, BIRC3, BIRC5, BIRC7, BLK, BLM, BMP1, BMP2K, BMP4, BMPR1A, BMPR1B, BMPR2, BMX, BPHL, BRAF, BRCA1, BRD1, BRD2, BRD3, BRD4, BRD7, BRD9, BRDT, BRPF1, BRPF3, BRS3, BRSK1, BRSK2, BTK, BUB1B-PAK6, C1R, C1S, C3, C3AR1, C5AR1, C8orf44-SGK3, CA1, CA11, CA12, CA13, CA14, CA2, CA3, CA4, CA5A, CA5B, CA6, CA7, CA9, CACNA1A, CACNA1B, CACNA1C, CACNA1D, CACNA1F, CACNA1G, CACNA1H, CACNA1I, CACNA1S, CACNA2D1, CACNA2D2, CACNB1, CACNG8, CALCA, CALCR, CALCRL, CAMK1, CAMK1D, CAMK1G, CAMK2A, CAMK2B, CAMK2D, CAMK4, CAMKK1, CAMKK2, CAPN1, CAPN2, CAPNS1, CARM1, CASK, CASP1, CASP10, CASP2, CASP3, CASP4, CASP5, CASP6, CASP7, CASP8, CASP9, CASR, CBFB, CBR1, CBS, CBX1, CBX4, CBX5, CBX7, CBX8, CCKAR, CCKBR, CCL2, CCL5, CCNA1, CCNA2, CCNB1, CCNB2, CCNB3, CCNC, CCND1, CCND2, CCND3, CCNE1, CCNE2, CCNH, CCNK, CCNT1, CCR1, CCR10, CCR2, CCR3, CCR4, CCR5, CCR6, CCR8, CCR9, CCRL2, CD22, CD274, CD38, CD4, CD74, CDA, CDC25A, CDC25B, CDC25C, CDC42, CDC42BPA, CDC42BPB, CDC42BPG, CDC7, CDK1, CDK11A, CDK11B, CDK12, CDK13, CDK14, CDK15, CDK16, CDK17, CDK18, CDK19, CDK2, CDK2AP1, CDK3, CDK4, CDK5, CDK5R1, CDK6, CDK7, CDK8, CDK9, CDKL2, CDKL5, CDKN1A, CECR2, CELA1, CENPE, CES1, CES2, CETP, CFB, CFD, CFTR, CGA, CHAT, CHEK1, CHEK2, CHIA, CHIT1, CHKA, CHRFAM7A, CHRM1, CHRM2, CHRM3, CHRM4, CHRM5, CHRNA1, CHRNA10, CHRNA2, CHRNA3, CHRNA4, CHRNA5, CHRNA6, CHRNA7, CHRNA9, CHRNB1, CHRNB2, CHRNB3, CHRNB4, CHRND, CHRNG, CHUK, CHURC1-FNTB, CILK1, CISD1, CIT, CLK1, CLK2, CLK3, CLK4, CLTC, CMA1, CNOT7, CNR1, CNR2, COMT, COQ8A, COQ8B, COXFA4, COXFA4L2, CPA1, CPB1, CPB2, CPN1, CPT1A, CPT1B, CPT2, CRACR2A, CREBBP, CRHBP, CRHR1, CRHR2, CSF1R, CSGALNACT1, CSK, CSNK1A1, CSNK1A1L, CSNK1D, CSNK1E, CSNK1G1, CSNK1G2, CSNK1G3, CSNK2A1, CSNK2A2, CSNK2A3, CSNK2B, CTBP2, CTDSP1, CTNNB1, CTRB1, CTRC, CTRL, CTSA, CTSB, CTSC, CTSD, CTSE, CTSF, CTSG, CTSH, CTSK, CTSL, CTSS, CTSV, CX3CR1, CXCL10, CXCL12, CXCL8, CXCR1, CXCR2, CXCR3, CXCR4, CXCR5, CYBB, CYP11B1, CYP11B2, CYP17A1, CYP19A1, CYP1A1, CYP1A2, CYP1B1, CYP21A2, CYP24A1, CYP26A1, CYP26B1, CYP2A6, CYP2C19, CYP2C8, CYP2C9, CYP2D6, CYP2J2, CYP3A4, CYP51A1, CYSLTR1, CYSLTR2, DAGLA, DAO, DAPK1, DAPK2, DAPK3, DBF4, DBH, DCK, DCLK1, DCLK2, DCLK3, DCPS, DCTPP1, DDAH1, DDIT3, DDO, DDOST, DDR1, DDR2, DDX3X, DGAT1, DGAT2, DHCR24, DHCR7, DHFR, DHODH, DLG4, DLK1, DMPK, DNM1, DNM2, DNMT1, DNMT3A, DNMT3B, DNPH1, DNTT, DOT1L, DPEP1, DPP4, DPP7, DPP8, DPP9, DRD1, DRD2, DRD3, DRD4, DRD5, DSTYK, DTYMK, DUSP22, DUSP26, DUSP3, DUT, DYRK1A, DYRK1B, DYRK2, DYRK3, DYRK4, EBP, ECE1, EDNRA, EDNRB, EED, EEF2K, EGFR, EGLN1, EGLN2, EGLN3, EHMT1, EHMT2, EIF2AK1, EIF2AK2, EIF2AK3, EIF2AK4, EIF4A1, EIF4E, EIF4H, ELANE, ELAVL1, ELOB, ELOC, ELOVL6, ENPEP, ENPP1, ENPP2, ENPP3, EP300, EPAS1, EPHA1, EPHA2, EPHA3, EPHA4, EPHA5, EPHA6, EPHA7, EPHA8, EPHB1, EPHB2, EPHB3, EPHB4, EPHB6, EPHX1, EPHX2, EPOR, ERAP1, ERAP2, ERBB2, ERBB3, ERBB4, ERCC5, ERG, ERN1, ERO1A, ESR1, ESR2, ESRRA, ESRRB, ESRRG, EYA2, EZH1, EZH2, EZR, F10, F11, F12, F13A1, F2, F2R, F2RL1, F2RL3, F3, F5, F7, F9, FAAH, FABP3, FABP4, FABP5, FABP7, FADS1, FAP, FASN, FBP1, FCER2, FCGRT, FDFT1, FDPS, FEN1, FER, FES, FFAR1, FFAR2, FFAR4, FGB, FGF1, FGF2, FGFR1, FGFR2, FGFR3, FGFR4, FGR, FKBP1A, FKBP4, FKBP5, FLT1, FLT3, FLT4, FNTA, FNTB, FOLH1, FOLR1, FOLR2, FOS, FPGS, FPGT-TNNI3K, FPR1, FPR2, FPR3, FRK, FTO, FUCA1, FURIN, FXYD2, FYN, G6PC1, G6PD, GAA, GABBR1, GABBR2, GABRA1, GABRA2, GABRA3, GABRA4, GABRA5, GABRA6, GABRB1, GABRB2, GABRB3, GABRD, GABRE, GABRG1, GABRG2, GABRG3, GABRP, GABRQ, GABRR1, GAK, GALK1, GALR1, GALR2, GALR3, GAPDH, GART, GBA1, GBA2, GCG, GCGR, GCK, GCKR, GDA, GFER, GGPS1, GGT1, GHRL, GHSR, GIPR, GLA, GLB1, GLI1, GLI2, GLO1, GLP1R, GLP2R, GLRA1, GLRA2, GLRA3, GLRB, GLS, GLUL, GMNN, GNAI1, GNAI3, GNAO1, GNAS, GNRHR, GOT1, GPBAR1, GPR119, GPR139, GPR142, GPR17, GPR174, GPR18, GPR183, GPR34, GPR35, GPR39, GPR4, GPR52, GPR55, GPR6, GPR84, GPR88, GRB2, GRB7, GRIA1, GRIA2, GRIA3, GRIA4, GRIK1, GRIK2, GRIK3, GRIK5, GRIN1, GRIN2A, GRIN2B, GRIN2C, GRIN2D, GRIN3A, GRIN3B, GRK1, GRK2, GRK3, GRK4, GRK5, GRK6, GRK7, GRM1, GRM2, GRM3, GRM4, GRM5, GRM6, GRM7, GRM8, GRPR, GSK3A, GSK3B, GSR, GSTA1, GSTA2, GSTM1, GSTM2, GSTO1, GSTP1, GTF2A1, GUCY1A1, GUCY1A2, GUCY1B1, GUSB, GYS1, GZMB, H4C1, H4C11, H4C12, H4C13, H4C14, H4C15, H4C2, H4C3, H4C4, H4C5, H4C6, H4C8, H4C9, HAO1, HASPIN, HBB, HCAR1, HCAR2, HCAR3, HCK, HCN1, HCN4, HCRTR1, HCRTR2, HDAC1, HDAC10, HDAC11, HDAC2, HDAC3, HDAC4, HDAC5, HDAC6, HDAC7, HDAC8, HDAC9, HEXA, HEXB, HGFAC, HIF1A, HIF1AN, HIPK1, HIPK2, HIPK3, HIPK4, HK1, HK2, HKDC1, HLA-A, HLA-DRB3, HMGCR, HNF4A, HPD, HPGD, HPGDS, HPN, HPRT1, HPSE, HRAS, HRH1, HRH2, HRH3, HRH4, HSD11B1, HSD11B2, HSD17B1, HSD17B10, HSD17B14, HSD17B2, HSD17B3, HSD17B4, HSD3B1, HSF1, HSP90AA1, HSP90AB1, HSP90B1, HSPA1A, HSPA1B, HSPA5, HSPA8, HSPD1, HTR1A, HTR1B, HTR1D, HTR1E, HTR1F, HTR2A, HTR2B, HTR2C, HTR3A, HTR3B, HTR3C, HTR3D, HTR3E, HTR4, HTR5A, HTR6, HTR7, HTT, HUNK, IARS1, ICAM1, ICMT, IDE, IDH1, IDO1, IDO2, IGF1R, IGF2R, IGFBP3, IGFBP5, IKBKB, IKBKE, IKBKG, IL15, IL2, IL6, ILK, IMPDH1, IMPDH2, INCENP, INMT, INPPL1, INSR, INSRR, IRAK1, IRAK3, IRAK4, ITGA2, ITGA2B, ITGA3, ITGA4, ITGA5, ITGAL, ITGAM, ITGAV, ITGB1, ITGB2, ITGB3, ITGB5, ITGB6, ITGB7, ITK, ITPR3, JAK1, JAK2, JAK3, JMJD7-PLA2G4B, JUN, KARS1, KAT2A, KAT2B, KAT5, KAT8, KCNA1, KCNA3, KCNA4, KCNA5, KCNA6, KCNAB1, KCND3, KCNE1, KCNH2, KCNH3, KCNJ1, KCNJ11, KCNJ3, KCNJ5, KCNJ6, KCNK2, KCNK3, KCNK9, KCNMA1, KCNN1, KCNN2, KCNN3, KCNN4, KCNQ1, KCNQ2, KCNQ3, KCNQ5, KDM1A, KDM1B, KDM2A, KDM2B, KDM3A, KDM4A, KDM4B, KDM4C, KDM4D, KDM4E, KDM5A, KDM5B, KDM5C, KDM6B, KDM7A, KDR, KEAP1, KHK, KIF11, KIF20A, KIF5B, KIFC1, KISS1R, KIT, KLF5, KLK1, KLK14, KLK2, KLK3, KLK4, KLK5, KLK6, KLK7, KLKB1, KMO, KMT2A, KMT5A, KNG1, KPNA2, KRAS, L3MBTL1, L3MBTL3, LAP3, LARS1, LATS1, LATS2, LCK, LCT, LDHA, LDHB, LDLR, LGALS1, LGALS3, LGALS7, LGALS7B, LGALS8, LGALS9, LGMN, LHCGR, LIG1, LIMK1, LIMK2, LINC02210-CRHR1, LIPA, LIPC, LIPE, LIPG, LMNA, LNPEP, LOX, LOXL2, LPAR1, LPAR2, LPAR3, LPAR4, LPAR5, LPAR6, LPL, LPO, LRP6, LRRK2, LSS, LTA4H, LTB4R, LTB4R2, LTC4S, LTK, LY96, LYN, MAG, MAGI3, MALT1, MAN1B1, MAN2A1, MAOA, MAOB, MAP2, MAP2K1, MAP2K2, MAP2K3, MAP2K4, MAP2K5, MAP2K6, MAP2K7, MAP3K1, MAP3K10, MAP3K11, MAP3K12, MAP3K13, MAP3K14, MAP3K19, MAP3K2, MAP3K20, MAP3K3, MAP3K4, MAP3K5, MAP3K7, MAP3K8, MAP3K9, MAP4K1, MAP4K2, MAP4K3, MAP4K5, MAPK1, MAPK10, MAPK11, MAPK12, MAPK13, MAPK14, MAPK15, MAPK3, MAPK6, MAPK7, MAPK8, MAPK9, MAPKAPK2, MAPKAPK3, MAPKAPK5, MAPT, MARK1, MARK2, MARK4, MARS1, MAST1, MATK, MAX, MBNL1, MBTD1, MBTPS1, MC1R, MC3R, MC4R, MC5R, MCHR1, MCHR2, MCL1, MCOLN3, MDH1, MDH2, MDM2, MDM4, MELK, MEN1, MERTK, MET, METAP1, METAP2, MGAM, MGAT2, MGAT3, MGLL, MGMT, MIF, MINK1, MITF, MKNK1, MKNK2, MLNR, MLYCD, MME, MMEL1, MMP1, MMP10, MMP12, MMP13, MMP14, MMP15, MMP16, MMP17, MMP2, MMP26, MMP3, MMP7, MMP8, MMP9, MNAT1, MOGAT2, MPEG1, MPHOSPH8, MPI, MPL, MPO, MRGPRX1, MT-ND1, MT-ND2, MT-ND3, MT-ND4, MT-ND4L, MT-ND5, MT-ND6, MTAP, MTNR1A, MTNR1B, MTOR, MTTP, MUSK, MYC, MYLK, MYLK2, MYLK3, MYLK4, MYO3A, MYO3B, NAAA, NAALAD2, NADK, NAE1, NAMPT, NAT1, NCEH1, NCOA1, NCOA2, NCOA3, NCOR1, NCOR2, NCSTN, NDUFA1, NDUFA10, NDUFA11, NDUFA12, NDUFA13, NDUFA2, NDUFA3, NDUFA5, NDUFA6, NDUFA7, NDUFA8, NDUFA9, NDUFAB1, NDUFAF1, NDUFAF2, NDUFAF3, NDUFAF4, NDUFB1, NDUFB10, NDUFB11, NDUFB2, NDUFB3, NDUFB4, NDUFB5, NDUFB6, NDUFB7, NDUFB8, NDUFB9, NDUFC1, NDUFC2, NDUFS1, NDUFS2, NDUFS3, NDUFS4, NDUFS5, NDUFS6, NDUFS7, NDUFS8, NDUFV1, NDUFV2, NDUFV3, NEK1, NEK2, NEK4, NEK5, NEK6, NEK7, NEK9, NEU1, NEU2, NEU3, NEU4, NFATC1, NFE2L2, NFKB1, NFKB2, NFKBIA, NIM1K, NISCH, NLK, NLRP1, NLRP3, NMBR, NME1-NME2, NME2, NMT1, NMT2, NMUR1, NMUR2, NNMT, NOD1, NOD2, NOS1, NOS2, NOS3, NOTCH1, NOTCH3, NOTUM, NOX1, NOX4, NOX5, NPBWR1, NPC1, NPC1L1, NPEPPS, NPFFR1, NPFFR2, NPM1, NPPA, NPR1, NPR3, NPSR1, NPY1R, NPY2R, NPY4R, NPY4R2, NPY5R, NQO1, NQO2, NR0B1, NR1D1, NR1H2, NR1H3, NR1H4, NR1I2, NR1I3, NR2E3, NR2F2, NR3C1, NR3C2, NR4A1, NR4A2, NR5A1, NR5A2, NRP1, NSD2, NT5E, NTRK1, NTRK2, NTRK3, NTSR1, NTSR2, NUAK1, NUAK2, NUDT1, ODC1, OGA, OGFRL1, OGT, OPRD1, OPRK1, OPRL1, OPRM1, ORAI1, ORAI2, ORAI3, OXER1, OXSR1, OXTR, P2RX1, P2RX2, P2RX3, P2RX4, P2RX7, P2RY1, P2RY10, P2RY11, P2RY12, P2RY14, P2RY2, P2RY4, P2RY6, P4HB, P4HTM, PABPC1, PADI1, PADI2, PADI4, PAFAH1B2, PAK1, PAK2, PAK3, PAK4, PAK5, PAK6, PAM, PANK1, PANK3, PAOX, PARG, PARP1, PARP10, PARP14, PARP15, PARP2, PARP3, PARP4, PASK, PAX8, PBK, PBRM1, PCK1, PCNA, PCSK5, PCSK6, PCSK7, PCSK9, PDCD4, PDE10A, PDE11A, PDE1A, PDE1B, PDE1C, PDE2A, PDE3A, PDE3B, PDE4A, PDE4B, PDE4C, PDE4D, PDE5A, PDE6A, PDE6B, PDE6C, PDE6D, PDE6G, PDE6H, PDE7A, PDE7B, PDE8A, PDE8B, PDE9A, PDF, PDGFB, PDGFRA, PDGFRB, PDK1, PDK2, PDK3, PDK4, PDPK1, PER2, PFKFB1, PFKFB2, PFKFB3, PFKFB4, PGA5, PGAM1, PGC, PGD, PGF, PGGT1B, PGK1, PGR, PHF8, PHGDH, PHKG1, PHKG2, PHLPP2, PHOSPHO1, PI4KA, PI4KB, PIK3C2A, PIK3C2B, PIK3C2G, PIK3C3, PIK3CA, PIK3CB, PIK3CD, PIK3CG, PIK3R1, PIK3R2, PIK3R3, PIK3R5, PIM1, PIM2, PIM3, PIN1, PIP4K2A, PIP4K2B, PIP4K2C, PIP5K1A, PIP5K1C, PKLR, PKM, PKMYT1, PKN1, PKN2, PLA2G10, PLA2G1B, PLA2G2A, PLA2G2D, PLA2G2E, PLA2G4A, PLA2G4B, PLA2G5, PLA2G7, PLAA, PLAT, PLAU, PLAUR, PLCG1, PLCG2, PLD1, PLD2, PLEC, PLG, PLIN1, PLK1, PLK2, PLK3, PLK4, PLTP, PMM2, PNLIP, PNMT, PNP, POLA1, POLB, POLG, POLH, POLI, POLK, POLL, POLR1A, PORCN, PPARA, PPARD, PPARG, PPIA, PPIB, PPID, PPIG, PPM1A, PPM1B, PPOX, PPP1CA, PPP1CC, PPP2CA, PPP3CA, PRCP, PREP, PRF1, PRKAA1, PRKAA2, PRKAB1, PRKAB2, PRKACA, PRKACB, PRKACG, PRKAG1, PRKAG2, PRKAG3, PRKCA, PRKCB, PRKCD, PRKCE, PRKCG, PRKCH, PRKCI, PRKCQ, PRKCZ, PRKD1, PRKD2, PRKD3, PRKDC, PRKG1, PRKG2, PRKX, PRLHR, PRMT3, PRMT5, PRMT6, PRMT8, PRNP, PROC, PROKR1, PRP4K, PRSS1, PRSS2, PRSS3, PRSS8, PRTN3, PSEN1, PSEN2, PSENEN, PSMA1, PSMA2, PSMA3, PSMA4, PSMA5, PSMA6, PSMA7, PSMA8, PSMB1, PSMB10, PSMB11, PSMB2, PSMB3, PSMB4, PSMB5, PSMB6, PSMB7, PSMB8, PSMB9, PSMC1, PSMC2, PSMC3, PSMC4, PSMC5, PSMC6, PSMD1, PSMD11, PSMD12, PSMD13, PSMD14, PSMD2, PSMD3, PSMD4, PSMD6, PSMD7, PSMD8, PTAFR, PTBP1, PTGDR, PTGDR2, PTGER1, PTGER2, PTGER3, PTGER4, PTGES, PTGES2, PTGFR, PTGIR, PTGIS, PTGS1, PTGS2, PTH1R, PTK2, PTK2B, PTK6, PTP4A1, PTP4A3, PTPN1, PTPN11, PTPN12, PTPN13, PTPN2, PTPN22, PTPN5, PTPN6, PTPN7, PTPN9, PTPRA, PTPRB, PTPRC, PTPRE, PTPRF, PTPRG, PTPRS, PYGB, PYGL, PYGM, QDPR, QPCT, QPCTL, QRFPR, RAB9A, RAC1, RAD51, RAD52, RAF1, RAMP1, RAPGEF3, RAPGEF4, RARA, RARB, RARG, RASGRP1, RASGRP3, RB1, RBBP4, RBBP5, RBP4, RCE1, RECQL, RELA, REN, RET, RGS12, RGS4, RGS8, RHOA, RIOK1, RIOK2, RIOK3, RIPK1, RIPK2, RIPK3, RNASEH1, RNASEL, ROCK1, ROCK2, RORA, RORC, ROS1, RPA1, RPS27, RPS6, RPS6KA1, RPS6KA2, RPS6KA3, RPS6KA4, RPS6KA5, RPS6KA6, RPS6KB1, RPS6KB2, RPSA, RPTOR, RRM1, RRM2, RRM2B, RUNX1, RXFP1, RXFP2, RXRA, RXRB, RXRG, RYR1, RYR2, S100A10, S100A4, S100B, S1PR1, S1PR2, S1PR3, S1PR4, S1PR5, SAE1, SBK1, SBK3, SCARB1, SCD, SCN10A, SCN1A, SCN2A, SCN3A, SCN4A, SCN5A, SCN8A, SCN9A, SCNN1A, SELE, SELL, SELP, SEM1, SENP1, SENP6, SENP7, SENP8, SERPINA6, SERPINE1, SETD7, SF3B3, SFRP1, SGK1, SGK2, SGK3, SGMS1, SGMS2, SGPL1, SHBG, SHC1, SHH, SI, SIGMAR1, SIK1, SIK2, SIK3, SIRT1, SIRT2, SIRT3, SIRT5, SIRT6, SLC10A1, SLC10A2, SLC11A2, SLC12A2, SLC12A5, SLC13A5, SLC15A1, SLC15A2, SLC16A1, SLC16A3, SLC18A2, SLC18A3, SLC19A1, SLC1A1, SLC1A2, SLC1A3, SLC1A5, SLC22A1, SLC22A11, SLC22A12, SLC22A2, SLC22A3, SLC22A6, SLC22A8, SLC27A1, SLC27A4, SLC28A2, SLC28A3, SLC29A1, SLC2A1, SLC2A2, SLC2A3, SLC33A1, SLC34A1, SLC37A4, SLC40A1, SLC46A1, SLC47A1, SLC47A2, SLC5A1, SLC5A2, SLC5A4, SLC5A7, SLC6A1, SLC6A11, SLC6A12, SLC6A15, SLC6A2, SLC6A3, SLC6A4, SLC6A5, SLC6A7, SLC6A9, SLC7A11, SLC7A5, SLC8A1, SLC9A1, SLC9A2, SLC9A3, SLCO1B1, SLK, SMAD3, SMARCA2, SMARCA4, SMG1, SMN1, SMN2, SMO, SMPD1, SMYD2, SMYD3, SNCA, SOAT1, SOAT2, SORD, SORT1, SOS1, SPHK1, SPHK2, SPTLC2, SQLE, SRC, SRD5A1, SRD5A2, SREBF2, SRMS, SRPK1, SRPK2, SRPK3, SSTR1, SSTR2, SSTR3, SSTR4, SSTR5, ST14, ST6GAL1, STAT1, STAT3, STAT5A, STAT5B, STAT6, STIM1, STK10, STK11, STK16, STK17A, STK17B, STK24, STK25, STK26, STK3, STK32A, STK32B, STK33, STK35, STK36, STK38L, STK39, STK4, STS, SUCNR1, SUZ12, SYK, TAAR1, TAB1, TACR1, TACR2, TACR3, TAF1, TAOK1, TAOK2, TAOK3, TARDBP, TARS1, TAS1R1, TAS1R2, TAS1R3, TAS2R14, TASP1, TBK1, TBXA2R, TBXAS1, TCF7L2, TDO2, TDP1, TDP2, TEC, TEK, TERF2IP, TERT, TESK1, TGFBR1, TGFBR2, TGM1, TGM2, THPO, THRA, THRB, TIE1, TK1, TK2, TKT, TLK1, TLK2, TLR2, TLR4, TLR7, TLR8, TLR9, TMIGD3, TMPRSS11D, TMPRSS15, TMPRSS4, TMPRSS6, TNF, TNFRSF1A, TNIK, TNK1, TNK2, TNKS, TNKS2, TNNC1, TNNI3, TNNI3K, TNNT2, TOP1, TOP2A, TOP2B, TP53, TP53BP1, TPH1, TPMT, TPSAB1, TPSD1, TPSG1, TPTEP2-CSNK1E, TPX2, TRAP1, TRHR, TRIM24, TRPA1, TRPC3, TRPC5, TRPC6, TRPM2, TRPM5, TRPM8, TRPV1, TRPV3, TRPV4, TRPV6, TSG101, TSHR, TSPO, TSSK1B, TSSK2, TTK, TTL, TTR, TUBA1A, TUBA1B, TUBA1C, TUBA3E, TUBA4A, TUBB, TUBB1, TUBB2A, TUBB2B, TUBB3, TUBB4A, TUBB4B, TUBB6, TUBB8, TXK, TXN, TXNRD1, TXNRD2, TXNRD3, TYK2, TYMP, TYMS, TYR, TYRO3, UBA2, UBA3, UBE2I, UBE2N, UCHL1, UGCG, UGT2B7, UHRF1, ULK1, ULK2, ULK3, UNG, USP1, USP2, USP47, USP7, USP9X, UTS2R, VCAM1, VCP, VDR, VEGFA, VHL, VIPR1, VIPR2, WDR5, WDR77, WEE1, WEE2, WNK1, WNT3, WNT3A, WRN, XBP1, XDH, XIAP, XPNPEP2, XPO1, YARS1, YES1, YWHAG, ZAP70
Column: 13195_2023_1182_MOESM5_ESM.xlsx-Predicted_Targets-Symbol
Caption: 1, 10 and 100 μM and with applicability domain (measure of prediction confidence, see [**5**)  Additional file 5. Full matrix of target predictions

Genes (10): ALOX15, ATAD5, CLK1, NFKB1, NFKB2, NPC1, RAB9A, RELA, SENP6, SENP8
Column: 13195_2023_Article_1182.nxml--Gene_symbol
Caption: we utilised the chemoinformatics target prediction tool PIDGINv4 [49] on the chemical structure of Anle1**3**  Ten predicted protein targets of Anle138 based on chemical structure-based target prediction with highest activity likelihood (given in ‘probability’ column). Each prediction has an associated applicability domain (ad) estimate from 0 to 100 to infer the confidence in the prediction (with 100 being highest confidence). Also given is the “nearest neighbour” (most structurally similar compound to Anle138b in the training set of each model), with the associated Tanimoto similarity based on their ECFP4 fingerprints. Each target is also annotated with its association with the Open Targets Alzheimer’s Disease (AD) or Tauopathies (Tau) listsNFKB2ALOX15SENP8RELARAB9ANPC1SENP6NFKB1ATAD5CLK1

Paper: PMC10012450
